Paper: PMC11913874
Gene lists read by software from the paper's tables and supplementary files (Rummagene). Names were converted to human gene symbols, whatever the organism studied; row order is not kept.

Column: Table2.xlsx-Sheet1-Supplementary_Table_S2_Ciliary_proteins_in_TAP_data_sets
Genes (116): ABCC4, ACTR1A, ACTR2, ADAM17, AMBRA1, ANXA1, APOO, APP, ARF4, ARFGEF2, ATP2A2, ATP2B4, ATP6V0D1, ATXN10, BAG6, CCDC88A, CCT2, CCT3, CCT8, CDK1, CKAP5, CUL7, DCTN1, DCTN2, DDX6, DHRS3, DNAAF5, DNAJA1, DNAJA4, DSTN, EEF1A1, ELMOD2, FBF1, FLNA, FSIP2, GALNT11, GNAS, GNB1, HSP90AA1, HSP90AB1, HSP90B1, HSPA1L, HSPA4L, HSPA8, HSPBP1, HUWE1, IGF1R, IPO5, IQCB1, KIF5A, MAPK1, MAPK3, NME3, NTPCR, NUBP2, NUDT16L1, NUP205, NUP93, NUP98, PIGS, PIK3R4, PKM, PLCB4, POMK, POR, PPP2R1A, PRDX1, PRPF31, PRPF6, PSEN1, PSEN2, PSMC2, PSMC5, RAB10, RAB29, RAB34, RAB8A, RAN, RANBP1, RP1, RUVBL1, RUVBL2, SEC61A2, SEC63, SEPTIN7, SF3B2, SKP1, SMO, SYNE2, TNPO1, TRRAP, TTC17, TUBA1A, TUBA1B, TUBA1C, TUBA4A, TUBB, TUBB2A, TUBB2B, TUBB4A, TUBB4B, TUBG1, TUBGCP2, TUBGCP4, TXNDC15, UBR5, USH1C, USP9X, VCP, VDAC3, VPS4A, WHRN, YIF1B, YWHAE, YWHAG, YWHAQ

Column: Table1.xlsx-Sheet1-Supplementary_Table_S1_Compiled_ciliary_proteome
Genes (1118): ABCA4, ABCC4, ABHD2, ABHD6, ABLIM1, ABLIM3, ACE2, ACTL7A, ACTR1A, ACTR2, ACTR3, ADAM17, ADAMTS16, ADAMTS20, ADAMTS9, ADCY10, ADCY3, ADCY5, ADCY6, ADGB, ADGRV1, AGBL2, AGBL4, AGBL5, AGR3, AHI1, AIPL1, AK1, AK2, AK7, AK8, AKAP14, AKAP3, AKAP4, AKAP9, AKT1, ALDH1A1, ALMS1, ALPK1, AMBRA1, ANAPC2, ANKMY2, ANKRD26, ANKS3, ANKS6, ANO1, ANO2, ANXA1, AP3M2, APOBEC4, APOO, APP, ARF4, ARFGEF2, ARHGAP35, ARHGAP36, ARL13B, ARL2, ARL2BP, ARL3, ARL6, ARMC2, ARMC3, ARMC9, ARR3, ASAP1, ATAT1, ATG14, ATG16L1, ATG3, ATG5, ATG7, ATMIN, ATOH1, ATP2A2, ATP2B4, ATP4A, ATP6V0D1, ATP6V1C1, ATP6V1D, ATP8A2, ATXN10, AURKA, AVIL, B9D1, B9D2, BAG6, BBIP1, BBOF1, BBS1, BBS10, BBS12, BBS2, BBS4, BBS5, BBS7, BBS9, BEST2, C21orf58, C2CD3, C6orf118, C7orf57, CABCOCO1, CABS1, CABYR, CACNA1C, CACNA1F, CALCR, CALML4, CAPS, CAPSL, CARS1, CASK, CATIP, CATSPER1, CATSPER2, CATSPER3, CATSPER4, CATSPERB, CATSPERD, CATSPERE, CATSPERG, CATSPERZ, CAV1, CBY1, CC2D2A, CCDC13, CCDC146, CCDC17, CCDC170, CCDC172, CCDC181, CCDC183, CCDC191, CCDC28B, CCDC33, CCDC39, CCDC40, CCDC63, CCDC66, CCDC74A, CCDC74B, CCDC78, CCDC81, CCDC88A, CCNO, CCP110, CCR6, CCSAP, CCT2, CCT3, CCT8, CDC14A, CDC14B, CDC20, CDC20B, CDH23, CDHR1, CDHR3, CDK1, CDK10, CDK20, CDK5RAP2, CDKL5, CDKN1B, CELSR2, CELSR3, CENPF, CEP104, CEP120, CEP126, CEP128, CEP131, CEP135, CEP152, CEP162, CEP164, CEP170, CEP19, CEP192, CEP20, CEP250, CEP290, CEP350, CEP41, CEP43, CEP57, CEP63, CEP68, CEP70, CEP72, CEP76, CEP78, CEP83, CEP89, CEP97, CERKL, CETN1, CETN2, CETN3, CFAP100, CFAP126, CFAP157, CFAP161, CFAP20, CFAP206, CFAP210, CFAP221, CFAP251, CFAP263, CFAP276, CFAP298, CFAP299, CFAP300, CFAP36, CFAP410, CFAP418, CFAP43, CFAP45, CFAP46, CFAP47, CFAP52, CFAP53, CFAP54, CFAP57, CFAP58, CFAP61, CFAP65, CFAP69, CFAP70, CFAP73, CFAP74, CFAP77, CFAP90, CFAP91, CFAP95, CHMP4B, CIB2, CIBAR1, CIBAR2, CILK1, CIMAP1A, CIMAP3, CIMIP1, CIMIP6, CIP2A, CKAP5, CLASP1, CLBA1, CLCN4, CLDN2, CLRN1, CLTB, CLTC, CLXN, CNGA1, CNGA2, CNGA3, CNGA4, CNGB1, CNGB3, CNOT10, CNTRL, COPS8, COQ10A, CPAP, CPLANE1, CPLANE2, CRB3, CRHR2, CROCC, CSNK1A1, CSNK1D, CSNK1E, CSNK1G1, CSNK2B, CSPP1, CST11, CSTPP1, CTNNB1, CUL7, CYB5D1, CYFIP2, CYLD, CYRIB, CYS1, DAAM1, DAW1, DCDC2, DCTN1, DCTN2, DCTN3, DDAH1, DDX59, DDX6, DEFB1, DHRS3, DIAPH1, DISC1, DLD, DLEC1, DLG5, DMD, DNAAF1, DNAAF10, DNAAF11, DNAAF19, DNAAF2, DNAAF3, DNAAF4, DNAAF5, DNAAF6, DNAAF8, DNAH1, DNAH10, DNAH11, DNAH12, DNAH14, DNAH17, DNAH2, DNAH3, DNAH5, DNAH6, DNAH7, DNAH8, DNAH9, DNAI1, DNAI2, DNAI3, DNAI4, DNAI7, DNAJA1, DNAJA4, DNAJB13, DNAL1, DNAL4, DNALI1, DNHD1, DNM2, DNMBP, DPCD, DPYSL2, DRC1, DRC10, DRC11, DRC2, DRC3, DRC4, DRC7, DRC8, DRC9, DRD1, DRD2, DRD5, DSTN, DVL1, DYDC1, DYDC2, DYNC1H1, DYNC1I2, DYNC2H1, DYNC2I1, DYNC2I2, DYNC2LI1, DYNLL1, DYNLL2, DYNLRB1, DYNLRB2, DYNLT1, DYNLT2B, DYNLT4, DZANK1, DZIP1, DZIP1L, E2F4, EEF1A1, EFCAB12, EFCAB7, EFHC1, EFHC2, EFTUD2, EGFR, EHD1, EHD3, EIPR1, ELMOD2, ELMOD3, EML1, ENAH, ENKD1, ENKUR, ENPP5, ENTR1, EPS15, ERICH3, ERICH5, EVC, EVC2, EVI5L, EXOC3, EXOC4, EXOC5, EXOC6, EXOC6B, EZH2, EZR, FAIM, FAM149B1, FAM161A, FAM216B, FAM229B, FAM81B, FANK1, FBF1, FBXO15, FGFR3, FHDC1, FLCN, FLNA, FNBP1L, FOCAD, FOXJ1, FOXN4, FSCB, FSD1, FSIP2, FSTL1, FUZ, GABARAP, GALNT11, GALR2, GALR3, GAS2L2, GLI1, GLI2, GLI3, GLIS2, GMNC, GNA11, GNAQ, GNAS, GNAT1, GNAT2, GNAT3, GNB1, GNB5, GNGT1, GOLGB1, GORAB, GPI, GPR157, GPR161, GPR173, GPR20, GPR22, GPR83, GPR88, GPSM1, GRK1, GRK2, GRK4, GRK7, GRXCR1, GSK3B, GSN, GSTA1, GSTA2, GSTM3, GUCA1A, GUCA1B, GUCA1C, GUCA2B, GUCY2D, GUCY2F, HAP1, HAUS1, HAUS2, HAUS3, HAUS4, HAUS5, HAUS6, HAUS7, HAUS8, HAVCR1, HCST, HDAC6, HHIP, HIF1A, HIPK1, HK1, HMGB2, HNF1A, HNF1B, HOATZ, HSD11B1, HSP90AA1, HSP90AB1, HSP90B1, HSPA1L, HSPA4L, HSPA8, HSPBP1, HTR6, HTT, HUWE1, HYAL3, HYDIN, HYLS1, IFT122, IFT140, IFT172, IFT20, IFT22, IFT25, IFT27, IFT38, IFT43, IFT46, IFT52, IFT54, IFT56, IFT57, IFT70A, IFT74, IFT80, IFT81, IFT88, IFTAP, IGBP1, IGF1, IGF1R, INHA, INPP5B, INPP5E, INTU, INVS, IPO5, IQCB1, IQCE, IQCH, IQCK, IQUB, IRS1, JADE1, JAZF1, JHY, KATNAL1, KATNAL2, KATNIP, KCNF1, KCNH1, KCNJ10, KCNJ13, KCNJ16, KCNQ1, KCNRG, KCTD10, KCTD17, KDM3A, KIAA0586, KIAA0753, KIAA1549, KIF13B, KIF14, KIF17, KIF19, KIF24, KIF27, KIF2A, KIF3A, KIF3B, KIF3C, KIF5A, KIF5B, KIF5C, KIF6, KIF7, KIF9, KIFAP3, KIFC1, KISS1R, KIZ, KLC1, KLC3, KNCN, LAMA5, LCA5, LDHC, LIMA1, LIMK2, LRBA, LRGUK, LRP2BP, LRRC23, LRRC34, LRRC43, LRRC45, LRRC46, LRRC49, LRRC56, LRRC73, LRRK2, LUZP1, LYZL4, LZTFL1, MACF1, MACIR, MAGI2, MAK, MAL, MAP1A, MAP1B, MAP1LC3A, MAP1LC3B, MAP4, MAP6, MAP9, MAPK1, MAPK15, MAPK3, MAPKAP1, MAPRE1, MAPRE3, MARCHF7, MARK4, MAS1, MCHR1, MCIDAS, MCM2, MCRS1, MDH1B, MERTK, MIB1, MKKS, MKS1, MLF1, MMP21, MNS1, MOK, MORN2, MORN3, MORN5, MPHOSPH9, MROH2B, MTOR, MYB, MYG1, MYH10, MYO15A, MYO3B, MYO5A, MYO5B, MYO7A, MYOC, MYRIP, NAPEPLD, NAXE, NBEA, NDE1, NEDD1, NEDD9, NEK1, NEK10, NEK11, NEK2, NEK3, NEK4, NEK8, NEURL1, NEURL4, NFE2L2, NGFR, NHERF1, NIN, NINL, NME3, NME5, NME7, NME8, NOTCH1, NOTO, NPHP1, NPHP3, NPHP4, NPY2R, NPY5R, NR1H4, NT5C3A, NTPCR, NUBP1, NUBP2, NUDC, NUDCD3, NUDT16L1, NUMB, NUP205, NUP214, NUP35, NUP37, NUP62, NUP93, NUP98, OCRL, ODAD1, ODAD2, ODAD3, ODAD4, ODF1, ODF2, OFD1, ONECUT1, ONECUT2, OPN1LW, OPN1MW, OPN1MW2, OPN1SW, OPN3, OPN4, OPN5, OPRL1, ORC1, OSBPL6, OSCP1, OXCT2, P2RY14, PABPC1L, PACRG, PACSIN1, PACSIN2, PAFAH1B1, PARD3, PARD6A, PCARE, PCDH15, PCDHB15, PCM1, PCNT, PDC, PDE1C, PDE4C, PDE6A, PDE6B, PDE6D, PDE6G, PDZD7, PEX6, PFKM, PFN2, PGAM4, PGK2, PHC1, PHLPP2, PHTF1, PIBF1, PIERCE1, PIGS, PIH1D2, PIK3C2A, PIK3C3, PIK3R4, PIN1, PKD1, PKD1L1, PKD2, PKD2L1, PKHD1, PKHD1L1, PKIG, PKM, PLA2G3, PLCB4, PLEKHB1, PLK1, PLK4, POC1A, POC1B, POC5, POMK, POR, PPARA, PPEF2, PPID, PPP1R42, PPP1R7, PPP2CB, PPP2R1A, PPP5C, PQBP1, PRCD, PRDX1, PRICKLE1, PRICKLE2, PRICKLE3, PRKACA, PRKACB, PRKACG, PRKAR1A, PRKAR1B, PRKAR2A, PRKAR2B, PROM1, PROM2, PRPF31, PRPF6, PRPF8, PRPH2, PSEN1, PSEN2, PSMC2, PSMC5, PTCH1, PTCHD3, PTGER4, PTGS1, PTK2, PTPDC1, PTPN11, PTPN23, PTPRK, QRFPR, RAB10, RAB11A, RAB11FIP3, RAB15, RAB17, RAB23, RAB27A, RAB28, RAB29, RAB34, RAB36, RAB3IP, RAB8A, RABEP2, RABGAP1L, RABL2A, RABL2B, RALGAPA1, RAN, RANBP1, RAPGEF2, RBKS, RCAN2, RCSD1, RFX2, RFX3, RFX4, RFX7, RGS22, RGS9, RGS9BP, RHO, RIBC1, RIBC2, RILP, RILPL1, RILPL2, RIPOR2, RNF38, RO60, ROM1, ROPN1B, ROPN1L, RP1, RP1L1, RP2, RPGR, RPGRIP1, RPGRIP1L, RRAD, RRH, RRP7A, RSPH1, RSPH10B, RSPH10B2, RSPH14, RSPH3, RSPH4A, RSPH6A, RSPH9, RTTN, RUVBL1, RUVBL2, SAG, SALL1, SASS6, SAXO1, SAXO2, SAXO6, SCAPER, SCCPDH, SCLT1, SCNN1A, SDCCAG8, SEC61A2, SEC63, SENP3, SEPTIN12, SEPTIN4, SEPTIN6, SEPTIN7, SEPTIN9, SF3A1, SF3B2, SFI1, SHANK2, SHH, SHROOM3, SIAH2, SIRT2, SKP1, SLC22A4, SLC25A31, SLC26A3, SLC26A6, SLC27A2, SLC47A2, SLC9B1, SLC9B2, SLC9C1, SLIRP, SMAD2, SMAD3, SMO, SNAP25, SNAP29, SNTN, SNX10, SNX17, SORD, SPA17, SPAG1, SPAG16, SPAG17, SPAG4, SPAG6, SPATA17, SPATA4, SPATA6, SPATA7, SPEF1, SPEF2, SPMIP6, SPTAN1, SPTBN5, SQSTM1, SREBF1, SRGAP3, SSNA1, SSTR3, SSX2IP, STIL, STK11, STK33, STK36, STK38L, STOML3, STRC, STUB1, STX3, SUFU, SYNE1, SYNE2, TACR1, TACR2, TACR3, TAPT1, TAS2R4, TAS2R43, TAS2R46, TBC1D30, TBC1D32, TBC1D7, TBCC, TBCCD1, TCEA2, TCHP, TCP11, TCTN1, TCTN2, TCTN3, TEKT1, TEKT2, TEKT3, TEKT4, TEKT5, TESK1, TEX26, TEX9, TGFB1, TMEM107, TMEM138, TMEM141, TMEM17, TMEM216, TMEM218, TMEM231, TMEM232, TMEM237, TMEM67, TMEM80, TNPO1, TOGARAM1, TOGARAM2, TOPORS, TP53BP1, TP73, TPGS1, TPPP2, TPPP3, TPRA1, TRAPPC10, TRAPPC3, TRAPPC9, TRIM32, TRIM59, TRIP11, TRPV4, TRRAP, TSC1, TSC2, TSGA10, TSNAXIP1, TSPEAR, TSSK1B, TTBK2, TTC12, TTC17, TTC21A, TTC21B, TTC23, TTC29, TTC6, TTC8, TTK, TTLL1, TTLL11, TTLL3, TTLL4, TTLL5, TTLL6, TTLL7, TTLL8, TTLL9, TUB, TUBA1A, TUBA1B, TUBA1C, TUBA3D, TUBA4A, TUBB, TUBB2A, TUBB2B, TUBB3, TUBB4A, TUBB4B, TUBE1, TUBG1, TUBGCP2, TUBGCP3, TUBGCP4, TUBGCP5, TUBGCP6, TULP1, TULP2, TULP3, TULP4, TXNDC15, TXNDC8, UBE2B, UBR5, UBXN10, ULK3, ULK4, UMOD, UNC119B, USH1C, USH1G, USH2A, USP14, USP8, USP9X, VANGL2, VCP, VDAC3, VHL, VPS35, VPS45, VPS4A, VWA3B, WASF3, WDPCP, WDR11, WDR19, WDR35, WDR44, WDR47, WDR5, WDR5B, WDR62, WDR90, WHRN, WRAP53, WRAP73, WWTR1, XPNPEP3, YAP1, YIF1B, YWHAE, YWHAG, YWHAQ, ZBBX, ZIC2, ZMYND10, ZMYND12, ZNF423, ZNF474, ZSCAN18
